Paper: PMC6368461
Gene lists read by software from the paper's tables and supplementary files (Rummagene). Names were converted to human gene symbols, whatever the organism studied; row order is not kept.

Column: v1.xml-Table_1-Gene
Genes (6): ACAN, ACTB, BGN, COMP, DCN, GAPDH
